Paper: PMC6715671
Gene lists read by software from the paper's tables and supplementary files (Rummagene). Names were converted to human gene symbols, whatever the organism studied; row order is not kept.

Column: 41598_2019_49121_MOESM1_ESM.docx-2-; 41598_2019_49121_MOESM1_ESM.docx-7-
Caption: Supplementary Dataset 1
Genes (17): ICAM1, CCL1, TREM1, IL1RN, IL5, IL27, IL10, CXCL1, CCL5, IL13, IL2, CXCL10, CXCL12, IL6, IL4, CXCL11, CCL2

Column: 41598_2019_49121_MOESM1_ESM.docx-4-; 41598_2019_49121_MOESM1_ESM.docx-5-; 41598_2019_49121_MOESM1_ESM.docx-6-
Caption: Supplementary Dataset 1
Genes (21): IL27, IL13, CXCL1, CXCL11, IL10, CCL5, IL4, CCL2, IL2, IL1RN, ICAM1, CD40, IL17A, CXCL10, CCL1, CXCL12, TREM1, IL6, IL5, MIF, IL18

Column: 41598_2019_49121_MOESM1_ESM.docx-9-
Caption: Supplementary Dataset 1
Genes (10): CXCL2, IL3, CXCL9, IL7, TIMP1, CCL17, CCL11, CXCL13, CCL4, IL17A
